Gene lists read by software from the paper's tables and supplementary files (Rummagene). Names were converted to human gene symbols, whatever the organism studied; row order is not kept.

Genes (10): GAPDH, AKT1, CASP3, VEGFA, IL1B, IL6, MMP9, PTGS2, STAT3, TNF
Column: ECAM2023-2140327.nxml--Targets
Caption: study. The docking results of binding affinity and detailed compound-target interactions are presented in **Table 5**  The binding ability of active compounds to core targetsTargetTNFGAPDHIL6AKT1IL1BVEGFA

Genes (6): TNF, IL1B, GAPDH, AKT1, IL6, VEGFA
Column: ECAM2023-2140327.nxml--Object

Paper: PMC10121345
